Gene lists read by software from the paper's tables and supplementary files (Rummagene). Names were converted to human gene symbols, whatever the organism studied; row order is not kept.

Genes (55): ALDH9A1, C2CD2L, CCS, CDH1, CERCAM, CHST12, CNNM4, CPT1A, DCBLD1, DHRS7C, DOCK2, DPP7, EFEMP2, EP300, EPN1, FBXO15, FGFR2, GCC2, GMIP, GOLGA5, GORASP2, GTF3A, KMT2C, LAYN, MIGA2, MVP, MYO18B, MYO19, NDUFV1, NGLY1, NHLRC3, NRAP, P2RY14, PAPLN, PCYT1A, PEX13, PHF2, PODN, PPP2R5B, RIC3, SAMSN1, SLC3A2, SLC46A3, SMTNL1, SRRM1, SUSD2, TBK1, TNNT3, TOP3A, TPM3, TRAPPC9, TRIT1, VPS13C, XRCC6, ZFYVE9
Column: rsos150156supp2.xlsx-MA_anc_cetancodonta-Unnamed_2
Caption: Table S5-S6. Separate .xls file with complete lists of genes with PSSs in hippos and whales under branch-site codon and clade models

Genes (83): ACADM, AGL, ALAS1, ALB, ANKS3, ARSB, ARSK, BCCIP, BPTF, C1orf74, CCDC122, CD5L, CD6, CHD1, CKMT2, CLPTM1L, COG3, CPN2, CPXM1, CTSZ, CYP2J2, CYP8B1, DCN, DYNC2I2, ECI1, EML1, FAF2, FAM114A1, GCGR, HMCES, HMGCR, HOMEZ, HRH1, IFI30, ITIH4, KCTD6, KLC4, LETMD1, LMBR1L, MED20, METTL1, METTL21A, MTMR7, MVP, NDUFV1, NICN1, NOB1, NOL8, PALM3, PDK4, PDZD9, PDZRN3, PER1, PGP, PON3, R3HDM2, RAI2, RCN1, RNF114, RNF123, SAAL1, SCPEP1, SCYL3, SEC31A, SERPINB5, SH2D4A, SHMT2, SLC22A17, SLC37A3, SLC44A2, SNX17, STXBP5, TMC7, TMED5, TSEN54, TTC3, TXNDC16, UBE3A, USP10, WASF2, XRN2, ZCCHC7, ZNF18
Column: rsos150156supp2.xlsx-MA_hippo-Unnamed_2
Caption: Table S5-S6. Separate .xls file with complete lists of genes with PSSs in hippos and whales under branch-site codon and clade models

Genes (235): ACBD5, ACER3, ACKR1, ADA2, ADRA1D, AIMP1, ALPK2, AMACR, AMBRA1, ANKFN1, ANO7, AP2A2, APLNR, ASTE1, ASTL, ATL1, ATP12A, ATP7B, ATXN10, BBS12, BRF2, C1orf87, C2CD2L, CASS4, CBLC, CCDC177, CCER2, CCNDBP1, CCT7, CD37, CD5L, CDH1, CDH15, CDHR4, CEP295, CEP68, CERCAM, CHST12, CLTA, COL4A1, COL4A2, COL9A3, CPSF2, CSPG4, CYP1B1, CYP26B1, CYP2W1, DCPS, DDIT4, DIPK2B, DNAJC2, DOCK2, DSG1, DSTYK, EFEMP2, ENPP7, EP300, EPN1, EPX, ERICH3, F5, FAM81B, FANCB, FBXL13, FHIP1B, FOXA1, FOXL1, FREM2, FSHR, GAPDH, GCC2, GCNT2, GGH, GMIP, GOLGB1, GPR152, GRAPL, GREB1L, GUCY2D, HEATR5A, HEXIM2, HOMEZ, ICE1, IGSF1, IKBKB, IL17RE, IL18R1, INAVA, JAG2, JMJD4, JMJD6, KALRN, KIF11, KIF24, KMT2C, KRT13, KRT15, LCOR, LHX1, LIN28B, LIPE, LPCAT3, LRIT2, LRPAP1, LRTM3, LYST, MACC1, MAOB, MARCHF6, MARS2, MBLAC1, MCM4, MED18, MEIOB, MELK, MGME1, MINDY4, MINDY4B, MMRN1, MOSPD2, MRI1, MRM3, MRPS2, MYO18B, MYO19, MYOZ1, NACC2, NAV3, NDRG2, NIPAL1, NKX2-5, NMBR, NUP210L, NUP214, OXCT2, P2RY14, PAPLN, PAQR7, PCDHB3, PCNT, PDZD9, PGAM2, PHF2, PHF21A, PIEZO2, PITHD1, PLEKHA4, PLEKHG4B, PNPLA1, PODN, PPFIA3, PPP1R26, PPP2R5B, PRDM12, PRG4, PRKX, PRPH, PTAFR, PTK7, PTPN23, QRSL1, RBBP6, RGR, RIC3, RILP, RNASEL, RRBP1, RYR2, S1PR3, S1PR5, SAMSN1, SCAF4, SCARB1, SCRN2, SEMA7A, SGPP1, SH3BP4, SLC10A6, SLC16A13, SLC33A2, SLC3A2, SLC46A3, SLC4A2, SLC5A10, SLC68A1, SLC6A4, SLC6A9, SLC9B2, SLCO4A1, SLK, SMTNL1, SOWAHC, SPEN, SRRM1, SS18, STK36, STK38, STOX2, SUSD2, SUSD6, SVIL, SYT14, TBK1, TECTA, TENM2, TEX264, TMC6, TMEM67, TNFRSF4, TNFSF13, TNS2, TOP3A, TRAPPC9, TRIT1, TRPM6, TSEN2, TSPAN11, UBAP1L, UBE2U, USH1C, VPS13C, VPS36, VSIG4, VWF, YIPF1, YJEFN3, YJU2B, ZFHX3, ZFYVE9, ZNF18, ZNF283, ZNF319, ZNF662, ZNF664, ZNF713
Column: rsos150156supp2.xlsx-MA_anc_cetacea-Unnamed_2
Caption: Table S5-S6. Separate .xls file with complete lists of genes with PSSs in hippos and whales under branch-site codon and clade models

Genes (197): ABCA4, ABCG2, ACTL7B, ADPRHL1, AGA, AGBL5, AIPL1, ALDH1A2, AMER2, ANKS4B, AQP7, ARHGAP23, ARHGAP30, ARHGEF19, ARID2, ATF7IP2, ATP10B, ATP2A1, BNC1, BRD10, BRD7, CA1, CALCOCO1, CCDC120, CCDC82, CDC50B, CEP126, CEP170B, CEP250, CERK, CFAP65, CLHC1, CNTLN, CNTRL, CNTROB, COL4A2, CSMD1, DAGLA, DCBLD1, DDX60, DERA, DMTF1, DNAJC6, DPEP3, DPP7, DRD2, DSG1, DUOX2, ECHS1, EDC4, EDRF1, EPHA2, EPHA4, EPOR, EQTN, ERCC5, ERN2, ETV5, EXOC3L4, EXPH5, FAAH, FAM13A, FBXO46, FGD1, FHAD1, FHDC1, FLNC, FNDC8, FOXD4L1, FRK, GEN1, GGT7, GHRHR, GMPS, GPAT2, GPI, GPR155, GPR61, GPRC5C, HECW2, HERC4, HGD, HOXD3, HSPH1, INTS6, ITGB4, ITPKC, ITSN2, KATNAL2, KCNG4, KIF3C, KLHL22, LIN9, LMF1, LNX1, LRRC19, LYPD5, MAGEE2, MAST3, MCAM, MCF2L, MICU1, MN1, MORC2, MRPL3, MSL3, MTUS1, MUC2, MYO18B, MYO1D, MYO1G, MYOF, N4BP3, NBAS, NELFB, NMBR, NPC1, NUP133, NUP205, NUTM1, OGA, PAICS, PARD6A, PCDH8, PCDHA2, PCNT, PFAS, PHLDB2, PHRF1, PLBD2, PLCH2, PLXNA1, POMGNT2, PPL, PPP1R7, PREX1, PRMT2IP, PROKR1, PTBP1, PTGER4, PTX3, RAB3GAP2, RAD52, RASGRP1, RBM6, RHBDL1, RHPN1, RNASEL, ROBO4, SACK1A, SDR42E1, SDSL, SH2B1, SHMT2, SLC13A5, SLC25A48, SLC39A4, SMC6, SPHKAP, SPTB, SRC, SREBF1, ST18, STARD3NL, SUV39H1, TAPBPL, TCTN3, TECPR1, TELO2, TGFBRAP1, TGM1, TMCC2, TMPRSS11D, TNC, TOM1L1, TPR, TRANK1, TROAP, UBA3, UBR1, ULK2, UNC45B, USP31, USP53, VPS13A, VPS9D1, WBP4, WDR35, WNT9B, ZBTB42, ZBTB48, ZFHX3, ZNF510, ZNF599, ZNF688, ZNF772, ZWINT
Column: rsos150156supp2.xlsx-MA_anc_mysticeti-Unnamed_2
Caption: Table S5-S6. Separate .xls file with complete lists of genes with PSSs in hippos and whales under branch-site codon and clade models

Genes (155): ADAMTS14, ADCY6, ADGRF5, ALPK2, AP4B1, AP5M1, AQP2, ARFGEF1, ASTE1, ATXN10, C10orf71, C1orf87, C8B, CALCOCO1, CALR, CAPN12, CARD6, CAST, CCDC141, CCDC170, CCDC177, CCDC180, CCER2, CD2BP2, CD5L, CDC42BPG, CDCP1, CDH15, CDH24, CDSN, CFAP97, CHD1, CNBD2, CNTRL, COL27A1, COL2A1, COL4A2, COL8A1, COQ8A, CYP1A2, CYP2W1, DNAH10, DTX2, EP300, ERCC5, ERICH3, FGR, FOXA1, GHR, GOLGB1, GPR50, GRAPL, GREB1, GUCY2D, HR, HTR3C, IFIH1, IFT140, INAVA, IQCH, JAK3, KANK4, KDM1B, KIF14, KMT2C, KRT13, LCT, LINGO2, LRRC10B, LRRC4B, LRRC56, MAP10, MARK2, MED24, METAP1, MINDY4B, MMRN1, MSS51, MTG2, MYO18B, MYOM3, NOS2, NPC1L1, NUDT19, OPTC, PADI1, PADI4, PAPLN, PCDH10, PCDHB6, PCNT, PIK3C2G, PLEKHA7, PLPPR4, PNLIP, PPP1R26, PPP2R5B, PRDM12, PRG4, PROM2, PTGIS, RASAL3, ROS1, RPL7L1, RPTOR, RRBP1, RYR2, SACK1C, SACK1E, SAXO1, SCIN, SERPINC1, SIK1, SLC10A1, SLC10A7, SLC27A2, SLC5A12, SLC68A1, SLC9A4, SLC9D1, SNAPC3, SOS2, SPICE1, SPPL2C, SPTB, SRRM1, STK31, STOX1, SUPT20H, SVIL, SYNE3, SYNM, TDRD5, TENM2, TEX15, THAP10, TMEM232, TOP3A, TRIM14, TRIM42, TRIM55, TRO, TSNAXIP1, UBASH3A, USH1C, VARS1, VPS13C, WNT4, YWHAG, ZBBX, ZFHX3, ZNF366, ZNF621, ZNF683, ZNF746
Column: rsos150156supp2.xlsx-MA_anc_odontoceti-Unnamed_2
Caption: Table S5-S6. Separate .xls file with complete lists of genes with PSSs in hippos and whales under branch-site codon and clade models

Genes (403): ABCF3, ABCG2, ABR, ACCS, ACKR1, ACOT11, ACOT12, ACSF2, ACSS2, ACTR10, ACTR8, ADAP2, ADD3, AGBL5, AHSG, AKAP10, AKAP7, ALB, ALG3, ALPK2, AMBRA1, AMMECR1L, ANAPC2, AP5M1, APBB3, APLF, ARHGEF39, ARMC1, ARMCX2, ATAD2B, ATOSB, ATP5PB, B4GALT5, B4GALT6, BAZ2A, BBS7, BCL6, BIN2, BMS1, BPNT2, BROX, BRPF3, C6orf58, C8B, C9orf72, CASP7, CCDC180, CCDC50, CCDC8, CCDC82, CCDC93, CCNG1, CD14, CD180, CD226, CD5L, CD86, CDC37L1, CDC6, CDH1, CENPB, CEP83, CEP95, CFAP221, CFI, CGAS, CIAO1, CLCA1, CLCN7, CMSS1, CNOT4, CNTLN, COBLL1, COG3, COQ3, COQ6, CP, CPAP, CPOX, CS, CSF1, CTH, CTSS, CTSV, CTSW, CXXC1, CYP2J2, DCTN6, DDI2, DDIT4, DDX50, DDX60, DENND2B, DENR, DERL2, DIS3, DNAAF4, DNAJC17, DNTTIP2, DPH1, DPH2, DPP4, DPP8, DPYD, DYNC1LI1, DYNC1LI2, ECHS1, EDEM1, ELOVL7, EPB41, ETF1, ETFA, EVL, F2, F2RL2, FAM114A1, FAM149B1, FASTKD2, FAXC, FBXO31, FBXO4, FBXO7, FCHSD1, FCMR, FGL1, FHL1, FKBP9, FOXJ2, FOXN2, FRMD4B, FSD1L, FUCA1, FYRD1, GGH, GGT7, GIPC1, GLB1, GLS2, GMCL1, GMEB1, GPATCH4, GPI, GPR156, GPRASP1, GPRASP3, GRK3, GRN, GTF2A1, HAUS1, HEATR6, HERC4, HEXA, HHATL, HIRIP3, HNRNPK, HNRNPL, HOXA2, HYAL1, HYCC1, HYLS1, IFI30, IFITM10, IFRD1, IL4R, INPPL1, ITIH1, IZUMO1, KCTD18, KDM3B, KIAA0319L, KIAA0753, KIF3A, KLHL28, KNOP1, LACTB2, LAS1L, LAX1, LDHA, LPCAT4, LRPPRC, LY9, MAP3K5, MAP4K1, MAP7D3, MARK3, MCM10, MCM4, MED23, MELK, METAP1, METAP2, METTL23, MEX3C, MGME1, MMS19, MND1, MNS1, MSH2, MTERF3, MTIF2, MTMR4, NAA16, NAE1, NCAPD2, NFE2L1, NGLY1, NKD1, NMI, NOL8, NRDC, NSUN4, NT5C3A, NT5DC1, NUDT7, OLA1, OMG, P4HTM, PALB2, PARP14, PCCA, PDE3B, PDE7A, PDHB, PDHX, PDIA3, PDS5A, PEF1, PEX13, PGAP2, PGK1, PGLYRP2, PHACTR4, PHC1, PHKG2, PHTF2, PIGH, PIGL, PIK3R1, PLAU, PLEK2, PM20D1, PM20D2, PNRC1, POLB, PON3, POPDC3, PPP1R21, PPWD1, PRKAR2B, PROM1, PROS1, PRPF4, PRR14, PRR14L, PRSS54, PSMA3, PUS10, QTMAN, R3HDM2, RAB11FIP2, RANBP9, RBM25, RBM28, RBM6, RCC1, RCN1, REXO2, RFC5, RFX7, RIC1, RIOK2, RMP64, RNF13, RNF139, RNF14, RNF207, RNF214, RPUSD2, RRM1, RSPH9, RSPRY1, RTN3, RTN4, SAMD8, SCD, SDHA, SEC63, SENP2, SERGEF, SHLD2, SIRAL2, SKAP1, SLC16A1, SLC16A13, SLC24A1, SLC25A35, SLC27A2, SLC29A1, SLC30A1, SLC35F2, SLC38A1, SLC40A1, SLC44A2, SLC49A4, SLC50A1, SLC51A, SLC71A1, SLC9A8, SLK, SMAD4, SMARCA5, SMARCAD1, SMC5, SMTNL1, SOCS7, SPAG1, SPARC, SPICE1, SPNS1, SRBD1, SRF, SRRM1, SRSF7, STARD10, STK11IP, STK38, STOML2, SUCO, SV2A, SYDE1, TAB2, TACC2, TAF2, TAF7, TANK, TAOK3, TARDBP, TBC1D23, TBX6, TDRD7, TEX10, TGFBI, THOC1, THUMPD2, TLR1, TLR2, TM7SF3, TMEM106A, TMEM117, TMEM150A, TMEM168, TMEM25, TMEM260, TMEM62, TMIGD1, TNIK, TPI1, TRAF6, TRIM21, TRIM63, TRPM7, TSFM, TSPAN31, TTC13, TXNDC15, TXNDC16, UBA3, UBA7, UBE3B, UNK, USP10, USP13, USP16, VEGFA, WBP4, WDR44, WHAMM, WLS, XPR1, XRCC5, XRCC6, YIF1B, YIPF6, YTHDC2, YWHAG, ZBBX, ZBTB20, ZBTB25, ZBTB7B, ZCCHC7, ZCCHC8, ZCWPW2, ZDHHC13, ZDHHC5, ZFPL1, ZFYVE19, ZKSCAN1, ZNF142, ZNF688, ZNF800, ZNFX1, ZSWIM8, ZWINT
Column: rsos150156supp2.xlsx-ModelC_cetancodonta-Unnamed_2
Caption: Table S5-S6. Separate .xls file with complete lists of genes with PSSs in hippos and whales under branch-site codon and clade models

Genes (753): AATF, ABCF1, ABR, ACADVL, ACCS, ACD, ACKR1, ACOT12, ACSF2, ACTR10, ACTR5, ADAT3, ADIPOR1, AHSG, AIFM1, AIMP1, AK9, AKAP10, AKAP7, AKNA, AKT1S1, AKT3, ALB, ALDH16A1, ALDH1A2, ALG3, ALKBH1, ALKBH2, ALPK2, AMER1, AMMECR1L, AMPH, ANKRD26, ANKS4B, AOC2, AOPEP, AP5M1, APAF1, APBB3, APLF, AQP3, AREL1, ARHGAP23, ARHGEF39, ARMCX2, ASCC1, ASTN1, ATAD2B, ATL3, ATOSB, ATP5F1C, ATP5PB, ATP6V1B1, ATP6V1E2, ATXN1L, B4GALT4, B4GALT5, BAAT, BAZ2A, BBS7, BBX, BCL6, BHLHE40, BICRA, BIN2, BIN3, BKGD, BLM, BLVRA, BMPER, BMPR2, BMS1, BPGM, BPIFB2, BPNT2, BRD7, BRICD5, BROX, BRPF3, C10orf67, C16orf46, C19orf67, C1orf87, C2CD3, C3orf70, C6orf58, C8B, CAB39L, CABP1, CALR, CAP1, CARD6, CASP7, CASQ1, CATSPERB, CCDC110, CCDC136, CCDC14, CCDC149, CCDC171, CCDC174, CCDC180, CCDC82, CCDC87, CCDC88B, CCDC93, CCDC97, CCS, CCT6A, CCT7, CD14, CD180, CD226, CD44, CD5L, CDC37L1, CDC50B, CDC6, CDH1, CDH17, CDK12, CDK5RAP2, CDKL4, CELA1, CENPB, CENPI, CEP120, CEP295, CEP44, CEP83, CEP85, CEP95, CFAP221, CFAP298, CFI, CFP, CGAS, CHM, CHP2, CIAO1, CKMT2, CLCA1, CLK2, CLVS2, CMSS1, CNOT11, CNTLN, COBLL1, COG4, COL24A1, COL2A1, COL4A2, COL5A2, COL5A3, COL6A5, COL8A1, COMMD5, COQ3, CORO6, CP, CPAP, CPNE8, CPOX, CRY1, CSF1, CSF2RB, CTH, CTSS, CTSW, CXXC4, CYP17A1, DAB1, DCTN6, DDI2, DDIAS, DDIT4, DDN, DDX50, DDX60, DENND2B, DENND5B, DENR, DERL2, DIAPH1, DIS3L2, DLGAP5, DLL3, DNAAF4, DNAAF8, DNHD1, DNPEP, DNTT, DNTTIP2, DOK4, DPH1, DPH2, DPP4, DPP8, DPT, DTX3, DYNC1LI1, DYNC1LI2, DYNC2LI1, DZIP1, ECHS1, EDA2R, EDC4, EDEM1, EFR3A, EHBP1, EIF3H, EIF4E2, ELOVL1, ELOVL7, ENPP3, EOMES, ERAP2, ERBB2, ERBIN, ERC2, ERF, ERICH3, ESRP2, ETF1, ETFA, EVL, EXOC4, F2, F2RL2, F5, FAM114A1, FAM13B, FAM161B, FAM3D, FANCB, FANCD2, FARSA, FASTKD2, FBXO31, FBXO4, FBXO40, FBXO7, FCHSD1, FERMT2, FEZ1, FH, FHL1, FKBP9, FKRP, FNDC3A, FOXE1, FOXJ2, FOXL1, FOXN2, FOXO3, FRYL, FSD1L, FYB2, FYRD1, G6PC2, GABRP, GBP5, GDF5, GDPD2, GGA2, GGH, GGT6, GGT7, GIPC1, GIT2, GKAP1, GLA, GLB1, GLB1L, GLCE, GMCL1, GNL3, GNRHR, GORASP2, GPATCH4, GPCPD1, GPR156, GPR50, GPRASP3, GREB1L, GRK3, GRN, GRXCR2, GTF2A1, GUCY2C, GZMA, HAPLN2, HARS1, HAUS5, HEATR6, HECTD2, HERC4, HEXA, HIPK4, HIRIP3, HNRNPK, HNRNPL, HNRNPUL1, HOXA2, HOXC10, HSD11B1, HSDL2, HTR3B, HYCC1, HYLS1, IFI30, IFIH1, IFRD1, IFT122, IFT38, IFT57, IFT81, IHO1, IL4R, IMPDH2, INPPL1, IPO11, IQCH, ITGAE, ITGAM, IZUMO1, JAKMIP1, JKAMP, JMJD6, KANSL1, KCNH3, KCNJ13, KCNS1, KCTD18, KDM3B, KDM4C, KERA, KIAA0319L, KIAA0586, KIAA0753, KIAA1549L, KIF18B, KIF20B, KIF2C, KIF3A, KLC2, LACTB, LACTB2, LAG3, LARP1B, LAS1L, LCK, LCOR, LDHA, LDHB, LGI2, LHX3, LMBR1, LMNB1, LMNTD1, LPCAT4, LRIG2, LRPPRC, LRRC34, LRRC36, LRRC57, LY9, LYPD4, MAP3K15, MAP4K1, MAP6, MAP7D3, MAPKBP1, MAST3, MCM10, MCM9, MDH2, MED13L, MED18, MEI1, MELK, MEP1A, METAP1, METAP2, MEX3C, MGA, MGLL, MIER3, MIGA1, MINDY4B, MMACHC, MMS19, MNS1, MON2, MPG, MRTO4, MSH2, MTHFD1L, MTIF2, MTMR3, MTMR4, MTMR8, MUC15, MYBL1, MYH2, MYO1B, NAA16, NAB1, NARS1, NCAPD2, NCOA7, NDUFA8, NDUFAF6, NDUFV1, NEK4, NEUROD6, NFATC4, NFE2L1, NGLY1, NKD1, NLRC4, NLRC5, NME8, NOL8, NOXRED1, NPFFR1, NRCAM, NRDC, NSD3, NSUN4, NT5C3A, NT5DC1, NUDT12, NUP155, NXPE4, OCEL1, OLA1, OMG, OPRL1, P4HTM, PAK6, PALB2, PARP14, PARP2, PBLD, PCDH9, PCYT1A, PDCD6IP, PDE11A, PDE3B, PDE7A, PDF, PDHB, PDHX, PDIA3, PDP1, PDS5A, PEX12, PEX13, PGAP2, PGK1, PHACTR4, PHC1, PHTF2, PIGL, PIH1D1, PIK3C2A, PIK3R1, PISD, PJVK, PLA2G3, PLAC1, PLAU, PLBD1, PLCB1, PLEKHG4, PLPPR3, PM20D2, PMEL, PNLIP, PNRC1, POLK, POLL, POLN, POLQ, POMT2, POPDC3, PPOX, PPP2R1B, PPP2R5B, PRICKLE3, PROM1, PRR14, PRR14L, PRSS21, PRSS38, PRSS54, PRTG, PSMA3, PSME4, PTCHD4, PTGIS, PUS10, PUS7, PWWP3B, QRICH2, QTMAN, R3HDM2, RAB11FIP2, RAB44, RAD51AP2, RAD54L, RAD54L2, RALGAPB, RANBP9, RASAL3, RBM25, RBM27, RBM28, RBM6, RCC1, RDH12, RECK, REPS1, REPS2, REXO2, RFX3, RFX7, RGS22, RHO, RHPN2, RIBC2, RIOK2, RIPK2, RMP64, RNASEL, RNF13, RNF14, RNF180, RNF213, RNF214, RNF43, RNFT1, RP1, RPGRIP1, RPL17, RPS6KB1, RPUSD2, RRM1, RSPH9, RSPRY1, RSRC1, RTN3, RTN4, SAMD8, SAMD9, SCAMP5, SCN7A, SEC23A, SEC24A, SEC63, SERGEF, SERINC3, SFI1, SHCBP1, SHLD2, SIRAL2, SKAP1, SLC10A6, SLC15A5, SLC16A1, SLC16A8, SLC23A3, SLC25A13, SLC25A35, SLC27A2, SLC29A1, SLC30A1, SLC35E1, SLC38A1, SLC39A2, SLC44A2, SLC49A4, SLC4A1, SLC50A1, SLC51A, SLC5A2, SLC61A1, SLC7A11, SLC9A8, SLC9C1, SLITRK3, SLK, SLU7, SMAD4, SMARCAD1, SMC5, SMG1, SMTNL1, SNF8, SOCS7, SORCS3, SORT1, SPATA22, SPATA6L, SPATA7, SPDYA, SPEG, SPICE1, SPNS1, SPTY2D1, SPZ1, SRBD1, SRF, SRRM1, ST6GALNAC3, STAC, STEAP2, STK31, STN1, STRA6, SUFU, SV2A, SVEP1, SYCP2L, SYDE1, SYN3, SYNE4, TAB2, TACC2, TAF2, TAF7, TANK, TAOK3, TARDBP, TBX6, TCAF2, TDRD1, TDRD7, TEX10, TEX15, TEX30, THBS3, THOC1, THTPA, THUMPD2, TIMM22, TLCD2, TLR1, TLR10, TLR2, TLR7, TLR8, TLX1, TM6SF1, TM7SF3, TMEM106A, TMEM11, TMEM117, TMEM127, TMEM145, TMEM168, TMEM187, TMEM259, TMEM260, TMEM62, TMEM67, TMEM8B, TMIGD1, TMPRSS11D, TNIK, TOP1, TP53BP1, TRIM21, TRIM41, TRIM46, TRMO, TSC1, TSEN2, TSFM, TSPAN11, TTBK1, TTC13, TTC8, TWF1, TXNDC15, TXNDC16, U2AF1, UAP1, UBA3, UBA7, UBE2U, UBE3B, UBR1, UBXN2B, UGGT2, UNK, UPF2, USP10, USP16, USP44, USP50, VCAM1, VEGFA, VIRMA, VPS13A, VPS37A, VSIG10, VSTM5, VTA1, WDCP, WDR44, WDR76, WDR82, WDR88, WHAMM, WLS, WNT16, XKR9, XPO5, XPO6, XPR1, XRCC5, XRCC6, XRN2, YIF1B, YIPF1, YIPF6, YTHDC2, ZBBX, ZBTB18, ZBTB20, ZBTB25, ZBTB7B, ZC3H15, ZC3HAV1, ZCCHC8, ZCWPW2, ZDHHC13, ZDHHC5, ZFP42, ZFP69, ZFPL1, ZFYVE19, ZMAT3, ZMYM5, ZNF566, ZNF599, ZNF614, ZNF800, ZNHIT6, ZSWIM8, ZWINT
Column: rsos150156supp2.xlsx-ModelC_cetacea-Unnamed_2
Caption: Table S5-S6. Separate .xls file with complete lists of genes with PSSs in hippos and whales under branch-site codon and clade models

Genes (532): ABCD2, ABCF3, ABHD12, ACAN, ACCS, ACOT12, ACTR8, ADAP2, ADIPOR2, AFTPH, AGBL5, AGL, AIFM1, AK9, AKAP7, ALB, ALPK2, ALPL, AMER1, AMIGO2, ANKFN1, ANKLE1, ANKRD28, ANKRD6, ANKS4B, ANO2, APBB3, APPL2, ARFGEF2, ARFIP1, ARL13B, ARL6IP1, ARMCX2, ARMCX5, ARMH1, ASCC1, ASTN1, ATAD2B, ATF7IP2, ATL3, ATP8B1, ATRN, ATXN1L, B3GALNT2, B4GALT5, BAIAP2L2, BIN2, BLM, BLVRA, BMAL1, BMP4, BPIFB2, BPNT2, BRD10, BSDC1, BTBD18, C10orf67, C16orf46, C19orf44, C6orf58, C8B, CAP1, CARNS1, CASQ2, CCDC136, CCDC149, CCDC180, CCDC81, CCDC87, CCDC93, CCN5, CCNE2, CCS, CCT6A, CD14, CD44, CD5L, CD74, CDC50B, CDH1, CDH13, CDH17, CDIPT, CDK5RAP2, CDKAL1, CEBPZ, CENPI, CENPO, CENPU, CEP120, CEP295, CEP44, CFAP221, CFAP91, CFI, CGAS, CLCA1, CLDND1, CLIC2, CLIP3, CLPP, CNGB1, CNTD1, CNTLN, COBLL1, COCH, COG4, COL24A1, COL6A5, COQ3, COQ9, CP, CPLANE2, CRYM, CSF1, CSF2RB, CSRNP2, CTSD, CTSS, DAG1, DCAF12, DCAKD, DDI2, DDIAS, DDN, DDX42, DDX60, DENND11, DERL1, DHX16, DLGAP5, DMTF1, DNAJC7, DNHD1, DNMT3B, DNTTIP2, DOK6, DPH1, DPH6, DSG1, DSTYK, ECHS1, EDAR, EDEM1, EEF1G, EFHC2, EHD4, EIF2B1, EIF2B5, EIF3A, EIF4E2, ELL3, ELMOD2, ELOVL1, ELOVL7, ENPP3, EPB41, EPC1, ERAP2, ERBIN, ERCC5, ERLIN2, ESRRA, EXOC5, EXOSC3, F2, F2RL2, FAM114A1, FAM13B, FAM171A1, FAR1, FARSB, FASTKD2, FBXO40, FBXO7, FGF11, FKBP9, FNBP1L, FNDC3A, FOXD4L1, FSD1L, FTSJ3, GADL1, GALE, GALNT11, GAS2, GBP5, GDAP1, GDPD3, GEMIN2, GEN1, GGT7, GIPC1, GIT2, GJA10, GK, GMPS, GNAT2, GPATCH4, GPCPD1, GPI, GPR156, GPR50, GPRASP1, GRHL3, GRIPAP1, GRN, GRPEL2, GSDME, GUCY2C, HACD3, HADHA, HAO1, HARBI1, HARS1, HECW2, HELQ, HEMGN, HEPHL1, HERC4, HERPUD1, HIRIP3, HMGCR, HNRNPUL1, HS3ST5, HSD11B1, HSF4, HSPA14, HSPA4, HTR1E, HTR3B, HTR3C, HYLS1, IFIH1, IFT52, IHO1, IL31RA, IL4R, IMPG1, IMPG2, INTS6, IPO11, ITGAM, ITM2C, JAKMIP2, KATNAL2, KATNIP, KCNA10, KCNH8, KCNIP2, KCTD18, KIAA1549L, KIF20B, KLHL27, KLK14, KNOP1, KRR1, LACTB, LARP1B, LCOR, LDHA, LDHB, LIAS, LIN9, LMNTD1, LMOD1, LPAR5, LPCAT4, LRPPRC, LRRC61, LRRC8D, LRRD1, LYPD4, LYPLA1, MAGEE2, MAGEH1, MAK, MAK16, MAP3K6, MAP7D2, MAPK6, MATN1, MDH2, MED15, MED17, MELK, MEP1A, METAP1, METTL1, MIEF1, MKKS, MLIP, MN1, MNS1, MON2, MORC2, MRM3, MRPL1, MSR1, MTREX, MYBL1, MYO1E, MYOZ1, N4BP2, N4BP3, NAA15, NAA16, NANP, NANS, NCKAP1L, NDUFAF5, NEIL3, NEK4, NEK5, NME6, NME8, NNT, NOC3L, NOL4, NOXRED1, NPHP3, NR1D1, NRBP2, NSUN4, NT5DC1, NTF3, NTHL1, NUDT12, NYAP1, OIT3, OPLAH, P2RY12, PAICS, PAK6, PALB2, PANK1, PARD6A, PARN, PARP14, PCYT1A, PDAP1, PDE7B, PDHB, PDHX, PDK2, PGAP2, PGK1, PHKG1, PIGC, PIH1D1, PKNOX1, PLA2G3, PLA2R1, PLAC1, PLBD1, PLEKHH2, PLPPR3, PLPPR5, PMEL, POLE2, POLK, POLQ, PRCC, PRDM11, PRDX6, PRKG2, PROM1, PRPF4, PRPSAP2, PRR14, PRR14L, PRTG, PSMB3, PSMB6, PSMD7, PSME3IP1, PTK2, PTPN3, PUS10, PWP1, PWWP3B, RAB11FIP2, RAB44, RAD51AP2, RAD52, RAPGEF5, RASGRP1, RBM28, RBM5, RBM6, RIC1, RIMOC1, RIOK2, RNASEL, RNF10, RNF19B, RNF44, RNFT1, RNPC3, ROR2, RPE65, RPL7L1, RRBP1, RTN3, RTP2, RXFP4, SAMD9, SENP3, SERGEF, SERTAD3, SHC1, SHMT2, SIRAL2, SKAP1, SKIC2, SLC10A6, SLC15A5, SLC16A1, SLC16A9, SLC22A4, SLC25A12, SLC25A13, SLC25A21, SLC25A27, SLC26A5, SLC35B4, SLC35D1, SLC9C1, SLITRK3, SLK, SLU7, SMARCAD1, SMC5, SMPDL3A, SNRNP35, SNX17, SOCS4, SORT1, SPAG1, SPATA6L, SPATA7, SPNS1, SREK1, SRP72, STAG3, STAM2, STN1, STOML2, STRAP, STRIP2, SUCLG2, SUCO, SUSD6, SWT1, SYCP2L, SYNE4, SYPL2, TACC2, TAF7, TBC1D20, TBC1D23, TBCEL, TCTN3, TDRD1, TDRD5, TEAD1, TEX10, TFAM, TIPARP, TJP2, TLR10, TLR8, TM7SF3, TMCO5A, TMEM106C, TMEM245, TMEM248, TMEM260, TMEM38A, TMEM41A, TMEM62, TMIGD1, TMPRSS11D, TMUB1, TNKS, TPST2, TRIM37, TRPT1, TSEN2, TTC7A, TXNDC11, TXNDC9, TXNRD1, TYMS, UAP1, UBA3, UBR1, UBR2, UBXN1, UBXN2B, UFSP2, UNC45B, UPF2, UTP11, VASH1, VCL, VSTM5, WDR44, WDR76, WDR88, XKR9, XRCC5, XRCC6, YIPF1, ZBBX, ZBTB25, ZBTB39, ZC2HC1A, ZC3H13, ZC3HAV1, ZCWPW2, ZFAND2B, ZFPL1, ZMYM3, ZNF383, ZNF48, ZNF510, ZNF667, ZNF827, ZNRF1, ZPLD1, ZWINT
Column: rsos150156supp2.xlsx-ModelC_mysticeti-Unnamed_2
Caption: Table S5-S6. Separate .xls file with complete lists of genes with PSSs in hippos and whales under branch-site codon and clade models

Genes (725): ABCA3, ABCF1, ACAN, ACD, ACKR1, ACOT12, ACP2, ACSS2, ACTMAP, ACTR10, ACTR5, ADAMTS19, ADD3, ADGRB2, ADH5, AGBL5, AHSG, AIFM1, AK5, AKAP7, AKAP8, AKNA, AKT1S1, AKT3, ALDH16A1, ALDH6A1, ALDOB, ALG3, ALPK2, AMER1, AMPH, AMT, ANKRD26, ANKRD6, ANXA3, AOPEP, AP3S1, APAF1, APBB3, APOBEC2, AQP3, ARHGAP42, ARHGEF17, ARID2, ASNS, ASTN1, ATAD2B, ATL3, ATOSB, ATP6V1E2, BAAT, BAZ2A, BBS7, BCL6, BEND6, BFAR, BICRA, BIN2, BIRC7, BLM, BLVRA, BMP2, BMS1, BNIP5, BPIFB2, BPIFB4, BPNT2, BRD7, BRWD1, C10orf67, C16orf46, C1orf87, C2CD3, C3orf70, C6orf58, C8B, CAPRIN2, CARD6, CASQ1, CAST, CBFA2T2, CCBE1, CCDC110, CCDC136, CCDC14, CCDC158, CCDC174, CCDC180, CCDC82, CCDC87, CCNL2, CCS, CD14, CD151, CD163, CD180, CD226, CD44, CD5L, CD74, CDC25C, CDC37L1, CDC6, CDH1, CDH17, CDK15, CDK5RAP2, CDKL4, CDSN, CDX4, CENPB, CENPI, CEP135, CEP295, CEP57L1, CEP83, CEP85, CFAP221, CFAP43, CFAP91, CFI, CFP, CGAS, CHAC1, CHP2, CIAO1, CKMT2, CLCA1, CLDN2, CLK2, CLK4, CMSS1, CNOT11, CNTLN, COBLL1, COL24A1, COL27A1, COL2A1, COL4A1, COL4A2, COL5A2, COL5A3, COL6A5, COL8A1, COP1, COQ3, COQ9, CP, CPOX, CPSF2, CSF1, CSF2RB, CTSW, CWC22, CXXC1, CXXC4, CYP2J2, DAZAP1, DCAF17, DDI2, DDIAS, DDN, DDX10, DDX50, DDX60, DENND2B, DENND4A, DENND4B, DENR, DERL2, DEUP1, DGKA, DHX16, DIS3L2, DLST, DNAAF4, DNAH6, DNAJC25, DNTT, DNTTIP2, DOK4, DPH1, DPH2, DPP4, DROSHA, DTL, DUSP8, DYM, DYNC1LI1, DYNC1LI2, DZIP1, EAPP, ECHS1, EDA2R, EDC4, EHBP1, EIF2A, EIF5B, ELMOD3, ELOVL7, ENPP3, EOMES, EPB41, EPX, EPYC, ERAP2, ERBB3, ERF, ERICH3, ESRRB, ETF1, ETFA, ETV5, EVL, EXOC4, F2RL2, FAM114A1, FAM161B, FAM3D, FANCD2, FBP1, FBXO31, FBXO38, FBXO4, FBXO40, FBXO41, FBXW4, FCHSD1, FCMR, FEZ1, FHIP1B, FHL1, FKBP6, FNBP4, FOXE1, FOXJ2, FOXN2, FOXO6, FRMD4B, FRYL, FUCA1, FYB2, FYRD1, GABRP, GABRR2, GALNT5, GBP5, GDF5, GDPD3, GEN1, GGH, GIMAP1, GKAP1, GLA, GLB1, GLB1L, GMCL1, GMPS, GPATCH3, GPATCH4, GPR156, GPR50, GPRASP3, GREB1L, GRM3, GSTM3, GUCY2C, GXYLT1, GYS1, GZMA, GZMK, HACE1, HAPLN1, HAUS1, HAUS5, HDGFL2, HECTD2, HERC4, HEXA, HIPK4, HIRIP3, HNRNPK, HNRNPL, HNRNPLL, HOXA2, HOXC10, HTATSF1, HTR1F, HYAL1, HYCC1, IFIH1, IFRD1, IFT122, IFT80, IHO1, IL17RD, IL4R, IL7R, ILK, IMPG1, INPPL1, INSIG2, INTS10, INTS8, IP6K1, IQCH, ITGAE, ITGAM, ITM2B, IZUMO1, JAKMIP1, JMJD7, KANSL1, KCNH3, KCNJ13, KCNJ14, KCNS1, KCTD18, KCTD20, KDM3B, KERA, KIAA0319L, KIAA0586, KIAA1958, KIF11, KIF18B, KIF3A, KRABD2, LACTB2, LAG3, LAP3, LAS1L, LAX1, LCOR, LDHA, LGI2, LIMA1, LMBR1, LMBR1L, LMNTD1, LPAR6, LRIG2, LRPPRC, LRRC14, LRRC34, LRRC36, LRRC46, LRRC58, LRTOMT, LUM, LXN, LY9, LYAR, LYPD4, LYVE1, MAP10, MAP4K1, MAP6, MAP7D3, MAP9, MAPKBP1, MAPRE1, MAST3, MCM10, MCM9, MECOM, MED13, MED23, MEP1A, METAP2, METTL23, MEX3C, MGA, MGLL, MIGA1, MIOS, MITF, MKNK2, MMUT, MON2, MSH2, MTIF2, MTMR8, MUC15, MYNN, NANS, NDST3, NDUFA8, NEIL3, NEK4, NEUROD6, NFE2L1, NFKB2, NGLY1, NKD1, NLRC4, NLRC5, NME8, NOL4, NOL8, NOXRED1, NPEPPS, NR6A1, NRCAM, NRDC, NT5C2, NUP155, NUP160, NXPE4, OASL, OAT, OLA1, OMG, OTUB2, OVGP1, P2RY1, P4HTM, PAK6, PARP14, PAX4, PCDH9, PCDHB2, PCMTD1, PDE11A, PDE3B, PDIA3, PDS5A, PEX12, PEX13, PEX26, PHACTR4, PHC1, PHKG2, PHTF2, PIGL, PIK3C2A, PIK3C3, PISD, PJVK, PKN1, PKP4, PLA2G3, PLAU, PLBD1, PLEKHG4, PLK3, PM20D2, PMEL, PNLIP, PNRC1, POLL, POLN, POLQ, POPDC3, POU2F1, PPOX, PPP2R1B, PPP2R3B, PPP2R5D, PPP4R3A, PPWD1, PRICKLE3, PRKAR2B, PROM1, PRPH2, PRR14, PRR14L, PRSS21, PRSS38, PRSS54, PRTG, PSMA3, PTCHD4, PTPN13, PTPN6, PUS10, PWWP3B, PYGO2, QRICH2, QTMAN, R3HDM2, RAB11FIP2, RAD51AP2, RAD54B, RAD54L, RAD54L2, RALGAPB, RANBP6, RANBP9, RAPH1, RASAL3, RBCK1, RBM18, RBM25, RBM27, RBM28, RCC1, RECK, REPS1, REPS2, REXO2, RFX7, RHBDD3, RHPN2, RIBC2, RIC1, RILP, RIMS1, RIPK2, RNASEH2A, RNASEL, RNF113A, RNF13, RNF139, RNF14, RNF180, RNF213, RNF214, RNF43, RPA1, RPGRIP1, RPL17, RPL3L, RPL4, RPS6KB1, RPUSD2, RRH, RSPRY1, RSRC1, RTN3, RTN4, RUFY2, RXFP2, SACK1E, SAMD9, SAMTOR, SCCPDH, SCN7A, SEC24A, SERINC3, SETDB1, SFI1, SH2D7, SHCBP1, SHLD2, SHPRH, SIRAL1, SKAP1, SLC10A7, SLC12A2, SLC12A9, SLC15A5, SLC16A1, SLC23A3, SLC25A13, SLC28A2, SLC28A3, SLC29A1, SLC30A1, SLC35G2, SLC38A1, SLC39A11, SLC39A2, SLC39A8, SLC44A2, SLC49A4, SLC4A1, SLC50A1, SLC51A, SLC5A1, SLC5A2, SLC9A8, SLC9C1, SLITRK3, SLK, SMARCA1, SMC5, SMCO3, SMTNL1, SNF8, SNRPA1, SNX15, SNX5, SORCS3, SORT1, SOX9, SPAST, SPATA22, SPATA7, SPESP1, SPICE1, SPNS1, SPTY2D1, SPZ1, SRBD1, SRF, SRP72, SRRM1, SSH2, SSTR2, ST3GAL2, ST6GALNAC3, STEAP2, STK17B, STK31, STK38, STN1, STRA6, STX10, STXBP5, SV2A, SYCP2L, SYN3, SYPL2, SYT13, SYTL1, TAB2, TACC2, TAF2, TAF7, TANK, TAOK3, TARDBP, TBATA, TCAF2, TCIRG1, TDRD1, TET2, TEX10, TEX15, TGDS, TGFBI, TGIF2, THOC1, THOC5, THUMPD2, TIMMDC1, TLCD2, TLR1, TLR10, TLR2, TLR8, TLX1, TM7SF3, TMEM106A, TMEM117, TMEM127, TMEM145, TMEM150A, TMEM163, TMEM184C, TMEM187, TMEM53, TMEM62, TMIGD1, TMPRSS11D, TP53BP1, TPP1, TRAF5, TRAF6, TRIM21, TRIM4, TRIM41, TRMO, TROAP, TTC13, TTC28, TTC8, TULP1, TVP23A, TWF1, TXNDC16, UBA7, UBAP2L, UBE2U, UBIAD1, UGGT2, UNK, USP10, USP16, USP44, USP45, VCAM1, VCPIP1, VEGFA, VIRMA, VSIG10, VSIG4, VTA1, WDCP, WDR12, WDR44, WDR76, WDR82, WLS, WNT16, WT1, XPR1, XRCC5, XRCC6, YIF1A, YIPF6, ZBBX, ZBTB25, ZBTB6, ZC3H13, ZC3HAV1, ZCCHC8, ZCWPW2, ZDHHC13, ZFHX3, ZFP42, ZFP69, ZFPL1, ZMAT3, ZNF461, ZNF614, ZNF800, ZNF891, ZNFX1, ZNHIT6, ZPBP2, ZSWIM6, ZSWIM8, ZWINT
Column: rsos150156supp2.xlsx-ModelC_odontoceti-Unnamed_2
Caption: Table S5-S6. Separate .xls file with complete lists of genes with PSSs in hippos and whales under branch-site codon and clade models

Genes (169): ABCA1, ABCG2, AGL, AIMP1, AIPL1, ALB, ALDH1A2, AMACR, APLNR, AQP2, ARFGEF1, ASGR1, ATL1, ATP2A1, BBS12, BCCIP, BPTF, BRD7, CASS4, CDH1, CKMT2, CNTLN, CNTROB, COL2A1, COL4A1, COL4A2, COL8A1, COMT, CPT1A, CPXM1, CSMD1, CSPG4, CYP1B1, CYP26B1, CYP2J2, CYP2W1, CYP8B1, DAGLA, DDIT4, DIPK2B, DNAH10, DNAJC6, DRD2, DSCAM, DSTYK, DUOX2, EDRF1, EFEMP2, EML1, EP300, EPHA2, EPHA4, ERCC5, F5, FAAH, FBN2, FGD1, FGFR2, FLNC, FOXA1, FOXL1, FRK, FRMD4B, GCNT2, GHRHR, GPR50, HMGCR, HOXD3, HR, IFIH1, IKBKB, INTS12, ITGB4, JAG2, KATNAL2, KCNG4, KIF11, KIF24, KIF3C, KRT13, LIPE, LMF1, LRIT2, MAOB, MARCHF6, MARS2, MDH2, MEIOB, MELK, MGME1, MMRN1, MN1, MTUS1, MYO18B, MYOF, MYOM3, MYOZ1, NAV3, NDUFV1, NKX2-5, NPC1, NPC1L1, OGA, OPTC, PARD6A, PCDH10, PCDH8, PCDHA2, PCDHB3, PCDHB6, PDK4, PDS5B, PIEZO2, PLEKHA7, PLPPR4, PNLIP, PON3, PPL, PRDM13, PRKX, PRPF4, PRPH, PTGIS, RAB3GAP2, RAD52, RECQL4, RGR, RIC3, RYR2, SCIN, SEMA7A, SERPINC1, SH2B1, SLC19A3, SLC22A17, SLC27A2, SLC5A12, SLC6A4, SLC6A9, SLC9A4, SLC9B2, SMC6, SMTNL1, SPTB, SREBF1, STON2, STXBP5, SYT14, TECTA, TELO2, TENM2, TGM1, TMEM67, TMPRSS11D, TNC, TRAPPC9, TRIM55, TRIT1, TSEN2, TSEN54, UBA3, UBR1, ULK2, UNC45B, USH1C, VPS13C, VWF, XRCC6, ZNRF1
Column: rsos150156supp4.xlsx-Table_S9-Table_S9_Subset_of_genes_with_functions_potentially_associated_with_whippomorph_traits
Caption: Table S9. Separate .xls file with a list of a subset of genes under selection grouped by distinct categories, based on organ/organ system or biological process

Paper: PMC4593674
